Gene lists read by software from the paper's tables and supplementary files (Rummagene). Names were converted to human gene symbols, whatever the organism studied; row order is not kept.

Genes (759): SCN9A, ADAMTSL1, LCT, CACNA1H, ABCA1, SPTBN4, SPEG, TRRAP, EPHA1, ZFPM2, SLC27A3, ATM, PLXND1, UNC13A, MYH1, MTCL2, JMJD1C, IGF2R, SPEN, DNAH9, MUC17, CYP2D6, PRSS1, BDP1, SLC25A5, CIC, FMN2, EML6, GRIN2A, SPATA31D1, SLX4, ITPR3, TENM3, INTS1, MGAM, GLI3, CRACD, ADAMTSL3, NBPF9, WIZ, GOLGA6L1, SHROOM3, FMN1, AUTS2, MEGF8, SPEF2, ABCB5, MYO9A, CRYBG1, SLIT3, TBC1D3B, RIMBP2, OTOF, ZZEF1, DOCK4, WNK2, COL4A2, RNF213, ZNF729, INF2, SCN2A, PCNX3, COL22A1, NUMA1, TEP1, NBPF20, TNC, RERE, COL24A1, BIRC6, GXYLT1, POLQ, DOCK6, ALMS1, GTF3C1, LZTS3, RADIL, ZXDA, LRTM3, TNRC6C, PCDH15, FARP1, IGSF10, DIP2A, CRLF2, PXDNL, ZFHX3, TPTE, CACNA1C, DLGAP2, BPTF, ARHGAP23, NUP210, FREM3, PCSK5, MAGEC1, SVEP1, DMXL1, DMXL2, UTP20, MYH8, CACNA1E, IRS2, RANBP2, EXPH5, THSD7A, FBN3, DMD, C2CD3, CNTNAP2, WDR87, UMODL1, CCDC88C, GLI2, HTT, EPHA10, OR9G1, PCARE, ANK2, ABCA8, PTPRD, MTUS2, PREX2, UBR4, GPR179, ZFYVE26, CTNND2, NOTCH3, PTPN13, PDZD2, FASN, SHROOM2, AGBL1, RNF17, CHD5, DNHD1, MGAM2, SETD1B, SYNE2, SCN1A, ARFGEF3, MYO18B, KIAA1549, ZDBF2, PLXNA4, CUBN, FER1L6, STARD9, CUX2, NLRP5, DNAH12, CNTNAP5, NBPF14, MALRD1, PRSS3, TAF1L, LAMB2, PEG3, BICRA, ASPM, LLGL2, CACNA1B, MYO15B, LAMA3, FHOD3, TULP4, NAV1, LAMA5, CFAP54, KRAS, CACNA1A, SLC4A3, FLG2, APOB, PIEZO2, DNAH5, ZFHX2, MYO7A, PCDHB7, FCGBP, MYO3A, KIF26A, CNTNAP3, FRAS1, MUC12, BAHCC1, MYO5B, RYR3, GOLGA6L9, ZNF469, PLXNA1, COL6A6, NOTCH2, ARHGEF4, COBL, HRNR, TSPOAP1, CAMTA1, ARID1B, MYH4, PHRF1, TMEM132C, VPS13D, STAB1, MAGEL2, OR8U1, DYNC1H1, TACC2, VWA5B2, TAS2R45, ITPR2, ADAMTS18, MYO10, KRT10, ALK, LRRK1, BCL11B, LILRA2, TTC6, WDFY3, MYO18A, B4GALNT4, NCKAP5, GREB1, EVPL, MYH15, NWD1, MRC2, CCL4L2, FREM2, CSMD2, CACNA1G, MUC3A, DACH1, COL11A1, BOP1, USP43, AKAP13, PRRC2A, DNAH11, MYH7, AHDC1, PCDH8, SPTA1, TDRD6, PAPPA, KALRN, ROBO2, CFTR, COL11A2, CSMD3, PCDH17, NBEA, FLNB, HSPG2, PTEN, RIMS2, KMT2B, MROH2B, SPTBN5, FAT2, NOTCH1, ZNF462, SPATA31H1, PLXNA2, DNAH8, MICAL3, SACK1H, CHD6, CCDC88B, SRCAP, SMG1, HMCN1, NPC1L1, MTOR, PIEZO1, RP1L1, SDK2, ZNF208, GOLGB1, RAI1, LRRIQ1, MGA, ERICH3, APC, CACNA1D, WDR90, MYH14, TAS2R31, TTN, CELSR2, RYR2, FBN1, SHANK2, SORCS1, PCLO, MAP1B, LAMC3, COL18A1, SPTBN1, NRK, COL5A3, MAST4, GSE1, ADAMTSL2, NPAP1, MYLK, ADAMTS7, ADGRB3, CELSR3, COL14A1, VPS13C, CAMSAP1, NBPF12, LRRK2, LAMB4, ASTN1, ADGRL1, ACACB, DST, TNRC18, AKAP6, SCN7A, LRBA, TLN2, UBR5, GSTT4, NF1, NOTCH4, CNTNAP4, PRAMEF13, CUL9, ADGRA1, CRB2, IQGAP3, TCHH, TG, MXRA5, JAG2, DYNC2H1, SVIL, TNXB, PLEKHA6, BCORL1, ABCA13, STARD8, RIF1, KIAA1549L, MN1, GTPBP6, OBSCN, HECW1, TENM1, WDR97, SYN2, SLC12A5, ROBO1, DNAH1, CFAP47, LRP1B, NRXN3, PLXNA3, CEP350, FRYL, MDN1, PCSK4, LRP1, RBP3, PXDN, LRFN2, WNK1, KLF14, DSCAML1, LMTK3, ABTB3, THSD7B, EP300, ADGRB2, APC2, FBN2, LPA, NEB, NOS1, TP53, ADGRB1, TRPS1, UNC13C, NBPF26, BOD1L1, DCHS1, SCN4A, LTBP4, BCL9L, DCHS2, TUBGCP6, NCOR2, SI, PRUNE2, SIPA1L3, ATP10A, MUC16, GNAS, NIPBL, LILRB3, HECTD4, MYO16, ADAMTS20, PTPRT, SZT2, SORL1, ABCA3, TRPM2, ATG2A, PIK3CA, BLTP1, CIT, WDR81, PDE3A, DCC, ABCA7, MROH1, AGRN, ARHGEF17, FSIP2, CEP170B, VPS13A, BRD4, ADGRL3, ADGB, CHD7, ADGRA2, PRDM2, LILRB1, LAMA1, HCN1, PAPPA2, USH2A, MYOM2, OR2T4, TNK2, TDRD15, KIR2DL1, FRY, COL6A5, POLRMT, SCN10A, ADAMTS9, CDC42BPG, AKAP9, WDFY4, PRAMEF18, SHANK3, DLEC1, FREM1, DMBT1, ADAMTS14, LRP2, FBF1, LRP4, PTPRN2, SALL3, COL6A3, ZAN, GRIN3B, HYDIN, UNC80, MYO15A, REXO1, VWF, NID2, TTC28, MRC1, PRKDC, CREBBP, FRRS1L, PLEC, TYRO3, ANKDD1A, MAP1A, VCAN, PRRC2C, RECQL4, TSHZ3, MED12, KIF7, HIVEP3, DNAH3, DOT1L, STAB2, MPDZ, TECTA, VPS13B, MICAL2, FAT4, PLXNB2, COL7A1, KIF21B, ZNF66, TSC2, KNDC1, HUWE1, PKHD1L1, NLRC5, NBEAL2, RYR1, CMYA5, KMT2D, BRAF, ZNF407, TNR, PLEKHG4B, FLT4, SDK1, SETBP1, PREX1, CRYBG2, BSN, MYH7B, UTRN, LILRA1, CDKN2A, MKI67, NLRP2, TMEM132D, GCN1, COPG2, ADAMTS2, IFT140, ANKRD30A, SBF1, MYCBP2, HIVEP1, MAP2, SPHKAP, DNAH7, TRANK1, SPAG17, DYSF, MED12L, PCNT, HMCN2, ZNF536, NBPF11, WFS1, COL27A1, ANK1, MAP3K15, DOCK3, SPTB, PPL, CAPN15, CACNA1S, ZNF292, FNDC1, ZCCHC14, MUC5AC, CENPF, PKD1L1, HGH1, SLIT2, SHANK1, TNS1, GOLGA3, TRIO, SLIT1, DSCAM, CASZ1, ABCA2, MDC1, ARMCX2, DOCK2, KIR2DL3, PTPRF, UNC79, CACNA1F, SCRIB, IGSF9B, CASKIN1, EP400, FAT1, PLCH2, RTL1, ITPR1, NYNRIN, PLCE1, SCN11A, SYNE1, SCN5A, MYT1L, TENM4, DIDO1, EPG5, MROH7, TIAM1, ANKRD11, HELZ2, CACNA1I, PLXNB3, TNN, CFAP65, IGFN1, SETD1A, SETX, TNS2, LRP5, CR1, HERC1, PRR12, IGDCC4, ADCY5, DOP1B, KMT2A, DNAH6, ANK3, OBSL1, COL20A1, NAV2, MEGF6, ARID1A, SCN3A, COL4A4, KIF26B, FAT3, ACE, NRAP, MYO7B, ZNF831, BRCA2, MUC6, CSMD1, DIP2C, NLRP3, SPDYE6, COL5A1, GPR158, FLNC, KCNQ2, PCDHB8, KIF1A, LAMA2, NAV3, EPPK1, NBAS, DOCK10, LILRA6, ADAMTS16, ACAN, KLF18, ASIC2, LYST, DISP3, MYH9, NRXN1, FLNA, DLG5, OTOG, MUC5B, CPSF1, IQSEC2, SETD2, CNOT12, RELN, LRRC7, NRXN2, ALPK3, KMT2C, HERC2, ADGRG4, ASTN2, PCDH10, ABCA4, ADAMTS12, DNAH10, EYS, KCNH2, PPCS, EPAS1, KRTAP9-6, XIRP2, FOXK1, ICE1, OTOGL, PTPRB, PCNX2, CPLANE1, CHTF18, SPTBN2, MYH6, SCAF1, DCDC1, ASXL3, SEC16A, COL6A1, CHD3, ZFHX4, CROCC, SRRM2, KIAA1671, FGD5, FAM135B, COL12A1, SMARCA4, TICRR, ZNF236, RREB1, CPAMD8, DOCK8, CDH23, KDM6B, PSPH, DNAH2, EPHB6, DNAH14, MYO9B, TTBK1, CABIN1, FLG, MTCL1, MACF1, LOXHD1, ADGRV1, MYH13, BRD10, TASOR2, PKHD1, SIRPA, DUX4, USP34, SIGLEC1, SIPA1L2, PTPRS, PKD1, CCDC187, GOLGA6L22, DNAH17, MYOM3, XIRP1, NBPF10, CELSR1, DSP, CTNNA2, ZBED3, F5, TEX15, GOLGA6L10, HCFC1, TRIOBP, ABCA12, PCDHB6, MAMDC4, NACC2, POLE, CSPG4, SLC39A4, CFAP46, TENM2, ANKRD17, ERCC6, EPB41L3
Column: 41586_2024_7205_MOESM5_ESM.xlsx-ED_Fig_1-Gene_mutation_features_from_trained_Random_Forest_regression_model_mapping_gene_mutation_status_to_gene_effect

Genes (760): DISP3, STAB1, MUC12, OBSCN, SHANK2, SETD1B, ADGRB2, MYH1, CRYBG1, ADGRG4, CNTNAP3, LRP4, PHRF1, RECQL4, AHDC1, TAS2R31, USP43, PKHD1L1, EPPK1, STAB2, MYCBP2, SIPA1L3, SLX4, CDH23, SHANK3, ZNF407, JAG2, USH2A, VPS13C, TTC6, SPTBN1, FRRS1L, TRPS1, ADAMTS7, FAT1, RIF1, ADGB, DMXL1, NRAP, COL4A4, PCDH10, CMYA5, DNAH11, LLGL2, HECTD4, LPA, RNF213, ALPK3, ERCC6, PKHD1, VPS13A, FREM2, LRRC7, ROBO2, GNAS, CTNND2, SCN2A, DCHS2, BAHCC1, ABCA12, RANBP2, KIF7, DNAH9, GRIN3B, LILRA2, POLQ, PIEZO1, ACAN, KIF1A, MRC2, TNR, WNK2, NUP210, NOTCH1, COBL, IGSF10, LYST, ZNF292, DLGAP2, DACH1, MAGEC1, SCN1A, ADAMTSL3, B4GALNT4, LCT, GXYLT1, MYO9A, EPHA10, IGFN1, TNK2, HGH1, DLEC1, PRSS1, LRTM3, SPDYE6, PIK3CA, CRB2, VPS13B, CPLANE1, HERC2, ADGRA1, LRFN2, KIAA1671, ZNF831, GPR158, SPAG17, CACNA1S, DCHS1, OTOF, GOLGA3, NRAS, MYH6, TTBK1, TICRR, CPAMD8, GOLGA6L22, FLG2, ARHGEF17, FLG, KCNH2, IQSEC2, ARHGEF4, ZFHX3, MROH2B, RP1L1, MXRA5, PLEC, PRAMEF18, DCDC1, NOTCH3, CDKN2A, DNAH14, NBPF26, BDP1, ZNF729, GTF3C1, SLC12A5, ADAMTSL2, LAMB2, LMTK3, THSD7B, ASTN2, PCNT, MACF1, ARHGAP23, MYT1L, PLXNA1, MYH4, TNXB, PDE3A, RREB1, AGBL1, MTOR, FREM3, MUC17, CCDC88C, ZFYVE26, NPAP1, OTOG, MYO7B, SPEN, ACE, COL18A1, CHD3, BIRC6, TMEM132C, TRRAP, ROBO1, HMCN1, FBN3, SPTB, HIVEP3, BRAF, SLIT1, MYO3A, ZFPM2, HRNR, USP34, FRYL, PREX2, TNS2, CEP170B, EYS, CFAP47, COL4A2, NWD1, ZNF469, MYH7B, KNDC1, CCDC187, PRUNE2, EP400, ZCCHC14, CELSR1, MYO16, PTPRS, PRR12, HCFC1, CSPG4, NBPF14, PCARE, CSMD2, NOTCH2, MKI67, ITPR3, MROH1, NAV2, HSPG2, LZTS3, GREB1, MYH7, CABIN1, FLNB, DCC, SIPA1L2, NBPF10, NYNRIN, KIR2DL1, ADGRL3, BSN, COL11A2, LRP1B, BICRA, ATP10A, FAM135B, PRRC2A, TRIO, EPG5, WDR81, WDR90, GLI2, BCL11B, CNTNAP2, CFTR, ADAMTS18, CACNA1G, CASZ1, CENPF, TTC28, ABCA3, COL27A1, UNC79, ANKRD17, FREM1, SI, WDFY3, COL14A1, CRACD, ANKRD30A, CHTF18, DMD, MYOM2, ADAMTS12, FLNC, TSPOAP1, SZT2, KRAS, SORL1, FAT4, PXDNL, TSC2, EXPH5, PCDH17, ADGRB1, LAMA5, CDC42BPG, MED12, PIEZO2, MRC1, CHD7, UTRN, LRRK2, ADAMTS16, ABCA8, VCAN, FSIP2, CACNA1A, KLF18, KRT10, TMEM132D, PRSS3, TLN2, DOCK3, MN1, PKD1L1, CACNA1B, LRBA, LAMA3, PAPPA, PSPH, CREBBP, LTBP4, CAMTA1, MYH13, HYDIN, UBR4, PTPRT, APC2, PLCE1, CIT, OR2T4, TENM1, CRLF2, GOLGB1, HIVEP1, PXDN, FER1L6, SPEG, DOT1L, LOXHD1, MTCL2, PCNX3, DSCAM, JMJD1C, KMT2C, DNAH7, ADCY5, PLEKHA6, FASN, EPB41L3, ANKRD11, DST, ABCA13, NLRP2, ARFGEF3, SDK1, DNAH8, DNAH12, SBF1, PLXNA2, PCDH8, MICAL2, FLNA, SCN5A, ZDBF2, UNC13C, MGAM2, KALRN, MAP1B, RBP3, UTP20, SEC16A, OTOGL, NOS1, LAMA2, ABCA2, MROH7, NBPF12, DNAH5, TECTA, KCNQ2, MYO7A, TACC2, POLRMT, MTUS2, EPHA1, FRY, SPATA31D1, FRAS1, RERE, HTT, ZNF66, RNF17, PRAMEF13, PCDHB7, TENM4, NBEAL2, INTS1, IGDCC4, RAI1, TNS1, MGAM, CTNNA2, AUTS2, MGA, TDRD15, MUC5B, ARID1B, COL20A1, MEGF8, COL6A1, WFS1, DLG5, PCDHB8, OBSL1, SALL3, CACNA1D, TBC1D3B, HECW1, MYO15B, GSE1, DNAH17, KLF14, TTN, RELN, FBF1, TUBGCP6, ZFHX4, DOCK10, FOXK1, MYH14, SETD2, CNTNAP5, SMARCA4, DIP2A, F5, LRP5, RYR2, SCN3A, AKAP13, CEP350, FAT3, SCN11A, VWF, CACNA1F, BRD4, TNC, ADGRA2, ITPR1, PCLO, THSD7A, MUC16, ZAN, DSCAML1, RYR3, CAPN15, TDRD6, MICAL3, EVPL, WNK1, MYH15, SIRPA, ITPR2, TAS2R45, DIP2C, GOLGA6L10, IGSF9B, TPTE, HELZ2, DNAH2, FCGBP, SRRM2, EPAS1, PTPRN2, AKAP6, NID2, PCDH15, XIRP2, SVIL, NAV3, ZNF236, WIZ, DOCK4, PEG3, KDM6B, ICE1, COL24A1, XIRP1, TRIOBP, FGD5, ACACB, SCN10A, MAST4, FMN2, CROCC, CACNA1C, RYR1, PTPRF, TULP4, SPATA31H1, KIF26A, SPEF2, VWA5B2, SCN4A, PAPPA2, COL11A1, DIDO1, TYRO3, ADAMTS14, UNC13A, MTCL1, NBPF11, DYNC1H1, RADIL, SMG1, PLXND1, SYNE2, OR8U1, TENM3, FAT2, ASXL3, NRXN1, WDR97, UMODL1, LILRA6, TAF1L, LAMB4, PDZD2, MDN1, MAMDC4, GRIN2A, ZXDA, DMXL2, SACK1H, NF1, COL6A3, SPHKAP, ANKDD1A, APOB, SYN2, MAGEL2, FBN2, SCRIB, REXO1, PRDM2, BRCA2, NLRC5, SYNE1, COL22A1, DYSF, SHROOM3, BCORL1, ASIC2, GOLGA6L9, CNOT12, COL6A5, AKAP9, DUX4, SETX, STARD9, ABCA7, SORCS1, LRP1, ERICH3, TEX15, KIAA1549, SPTBN4, SLC25A5, KMT2D, PPCS, DNAH6, ADAMTSL1, GPR179, ASTN1, TEP1, COL12A1, EP300, TNRC6C, CNTNAP4, SPTA1, MEGF6, PLXNA3, NOTCH4, PTPRB, SCAF1, BOP1, CPSF1, LRRIQ1, CIC, PTPN13, DYNC2H1, DOCK2, TNRC18, ZNF536, CACNA1H, LILRB3, AGRN, ALK, PLXNB2, FMN1, ZNF462, KIAA1549L, NRXN3, PCSK5, SHANK1, CUBN, NBEA, COL5A1, NBAS, KIF26B, NRK, TP53, PKD1, NEB, SLIT3, WDR87, NPC1L1, ZFHX2, INF2, ABCB5, LRP2, ALMS1, PLEKHG4B, KRTAP9-6, C2CD3, GOLGA6L1, CHD6, IFT140, ADGRV1, NRXN2, LAMC3, DNAH10, BPTF, MYO9B, MYO10, WDFY4, MAP2, OR9G1, FNDC1, PCNX2, CFAP65, STARD8, SETD1A, LILRB1, MYH9, NUMA1, SCN9A, TCHH, ADAMTS2, CSMD3, KMT2B, ADGRB3, MPDZ, CRYBG2, SLC4A3, PCDHB6, MUC5AC, RIMS2, NLRP5, DOCK8, SLC27A3, CCDC88B, UNC80, HCN1, CSMD1, DNAH1, NIPBL, RIMBP2, FBN1, ADAMTS20, COPG2, TRPM2, MUC3A, NCKAP5, ATG2A, CAMSAP1, CACNA1I, HMCN2, MYOM3, MDC1, NAV1, ABCA4, KIF21B, CR1, NCOR2, FLT4, SDK2, MYO18A, CUX2, TRANK1, DNAH3, TENM2, RTL1, PRRC2C, PLXNA4, ABCA1, TSHZ3, MAP1A, CASKIN1, ZNF208, ADGRL1, BCL9L, PREX1, NACC2, MALRD1, NBPF9, SPTBN2, GTPBP6, PCSK4, IRS2, FARP1, POLE, SETBP1, LILRA1, SLC39A4, ARMCX2, PRKDC, VPS13D, CHD5, TASOR2, DMBT1, CFAP54, GLI3, PLXNB3, DNHD1, BLTP1, MED12L, KMT2A, CFAP46, BOD1L1, NBPF20, SCN7A, HUWE1, MYO18B, MYO5B, CUL9, DOCK6, GCN1, ARID1A, EML6, CACNA1E, TG, ANK1, MYLK, BRD10, DOP1B, NLRP3, GSTT4, SVEP1, KIR2DL3, ASPM, CYP2D6, ZBED3, ANK2, CCL4L2, PLCH2, CELSR3, ZZEF1, MUC6, SRCAP, SPTBN5, LRRK1, MAP3K15, MYO15A, IQGAP3, TIAM1, SLIT2, ADAMTS9, EPHB6, ATM, APC, SIGLEC1, PPL, COL7A1, FHOD3, ANK3, SHROOM2, PTPRD, HERC1, IGF2R, MYH8, DSP, COL6A6, LAMA1, UBR5, TNN, COL5A3, ABTB3, PTEN, CELSR2
Column: 41586_2024_7205_MOESM5_ESM.xlsx-ED_Fig_1-Unnamed_7

Genes (760): LRP4, NOS1, PTPRF, CUBN, MAMDC4, SI, IGSF10, DMD, ADAMTS9, CDC42BPG, TICRR, NEB, WDR81, MGAM2, HGH1, CHD6, DIP2A, TENM4, LOXHD1, MALRD1, ABCA4, GTF3C1, MAGEL2, FAT1, ADGRL1, PLXNB3, GNAS, ANK1, PPCS, ZNF66, PLXND1, RYR1, ASIC2, EP300, SLIT3, ZNF469, SCN4A, TRRAP, MEGF6, LZTS3, ERICH3, CFAP65, MYH1, NBPF9, PLCH2, GREB1, VPS13C, DOCK10, DSCAM, IGDCC4, BLTP1, CENPF, SORL1, GPR158, SPAG17, HERC1, MYO5B, KCNH2, GLI3, CIT, CACNA1G, MYO9B, MUC16, PCDHB7, APOB, SETD2, NOTCH4, ASXL3, MTOR, HTT, NBPF26, BDP1, COL27A1, SYNE1, ASTN1, FOXK1, AGBL1, TNN, DNAH17, GPR179, CEP170B, PTPRN2, ATG2A, ZNF208, NAV3, PCDHB8, SETD1A, ASTN2, CAMSAP1, TACC2, ZFHX4, FRY, SLIT1, CFTR, NF1, ADGRA1, MUC5B, MYH9, WDFY4, TNXB, MACF1, ZXDA, ZNF462, FNDC1, PLEKHG4B, WFS1, ADGRA2, SETBP1, FBF1, NLRP2, MPDZ, SHANK2, MTCL1, CFAP46, WDFY3, ERCC6, IGSF9B, ICE1, AHDC1, DOCK2, EPHA10, USP34, LRP1B, KMT2C, DOP1B, IQGAP3, SHROOM2, DYSF, NID2, MYH4, ALMS1, SLIT2, TRANK1, PCDH17, PLEKHA6, ZAN, CASKIN1, KLF14, COL6A3, MYLK, VWA5B2, CRACD, CFAP47, NAV1, PREX2, NBPF12, SALL3, PLCE1, TNRC6C, ZCCHC14, PREX1, ZFYVE26, CR1, FBN2, DNAH10, ADAMTSL3, ACE, PIEZO2, ADGRV1, DMXL2, FLNA, THSD7B, GXYLT1, POLQ, TEX15, LCT, WIZ, SORCS1, ANK3, SZT2, NCKAP5, TRPS1, DACH1, CRYBG2, ADAMTS16, UTRN, PTPRD, NRK, KIR2DL1, NRXN3, LRRC7, SMARCA4, CSPG4, TRIO, NLRC5, TAS2R45, RIMBP2, F5, OBSL1, COL5A1, CACNA1F, DUX4, ABCA8, ZFHX3, CACNA1S, COL6A5, BCORL1, SCN2A, GOLGA6L1, WNK1, CTNNA2, RADIL, C2CD3, SIPA1L3, ALK, NPC1L1, MKI67, ADAMTS18, HCN1, TMEM132C, PDZD2, MEGF8, AKAP9, AKAP6, LILRB3, SCN9A, CCL4L2, SCN11A, CNTNAP4, ANKRD11, BOP1, STAB1, GSE1, KLF18, NWD1, MAST4, REXO1, FMN1, MYO16, MYH13, CACNA1H, KIF1A, ABCA3, FRYL, ARHGEF4, SLC25A5, NUMA1, HRNR, NBEAL2, PCSK4, MAGEC1, BRD10, HUWE1, ARHGEF17, GTPBP6, HYDIN, SHANK3, NBPF11, FAT2, PCNX2, DNAH9, COL14A1, PRSS3, KMT2D, ROBO1, KDM6B, SCN10A, ADGRB3, IRS2, HMCN2, EXPH5, CRB2, MDN1, NIPBL, MYOM2, GOLGA3, LLGL2, HECTD4, ARHGAP23, PRRC2A, ABCA1, RANBP2, TEP1, TRPM2, SYNE2, SPATA31H1, PXDN, SPTBN1, SRCAP, LAMA2, EPB41L3, LILRA6, PHRF1, SPTB, SPEN, DNAH3, HIVEP1, STAB2, RTL1, MYO7B, LYST, RBP3, ANKDD1A, PKHD1, LAMA1, CABIN1, ATM, CUL9, CNTNAP5, ABCA12, NBAS, SVIL, TNR, MRC2, MYCBP2, COL6A6, KIF26A, SYN2, PRUNE2, OR9G1, SLC39A4, KIF26B, CACNA1C, NCOR2, NUP210, APC2, TSPOAP1, KIAA1549L, FAT3, MAP1A, NRAP, WNK2, ADAMTS7, SCN7A, FGD5, TASOR2, MYO15A, COL5A3, PLXNA4, PRAMEF18, NBPF14, CACNA1D, KRT10, FLNB, CRYBG1, MROH7, EYS, KIF7, CAMTA1, UNC13A, DNAH7, FLG, DOCK6, ITPR1, RERE, ATP10A, ARFGEF3, FAT4, TTBK1, XIRP1, PLXNA3, RELN, MYH7, RYR2, EPPK1, LMTK3, ITPR3, MYO10, NBPF10, PPL, SPHKAP, FCGBP, UBR5, BRD4, COL4A4, LRRK1, SLC12A5, CUX2, AGRN, SHANK1, COL20A1, PLXNA1, DCHS1, ABCB5, TNRC18, NOTCH3, LRP5, COL22A1, IQSEC2, PIK3CA, CNTNAP2, CAPN15, CRLF2, CELSR3, CDKN2A, EML6, TMEM132D, PTPRT, TTC6, TENM2, PCDH8, EPAS1, SHROOM3, MYH14, MROH1, SDK1, STARD8, ADAMTS12, DLGAP2, TAS2R31, TNS1, MYO15B, ZNF292, ADAMTS14, ADGRB1, PTPN13, ANKRD17, CELSR2, CELSR1, SCN1A, PDE3A, IGF2R, ABTB3, GOLGA6L22, PCDH15, FARP1, ACAN, DNAH6, SIGLEC1, COL7A1, COL4A2, ASPM, ZNF729, SPATA31D1, PRAMEF13, CCDC88C, DNAH12, LAMA5, MYO18B, FHOD3, DNAH8, MYH6, VWF, DYNC1H1, CROCC, KMT2B, UNC79, TENM3, AUTS2, PEG3, GOLGB1, FAM135B, SMG1, FREM1, PLXNA2, RNF213, MGA, HMCN1, DNAH5, TP53, CTNND2, OTOGL, DOT1L, CSMD3, COL18A1, VPS13D, SPTBN4, MYH8, MTUS2, KRAS, SVEP1, BOD1L1, DSCAML1, SPTBN2, TYRO3, KIF21B, FSIP2, PCDHB6, FREM2, HELZ2, PAPPA, THSD7A, CIC, TIAM1, OTOG, COL24A1, VPS13B, INTS1, NYNRIN, SPDYE6, DOCK3, DYNC2H1, FMN2, SCAF1, PTPRB, ADGB, SPTBN5, SETX, ZDBF2, ITPR2, CACNA1A, EVPL, LRP2, LTBP4, DNHD1, DCHS2, COL11A1, EP400, BSN, ADGRL3, B4GALNT4, OR2T4, UBR4, SDK2, NRXN1, TULP4, ZNF236, RIF1, BAHCC1, MYO9A, PIEZO1, UNC80, CHD7, SCRIB, ROBO2, HERC2, FREM3, COL6A1, HIVEP3, KIR2DL3, HECW1, LAMC3, USP43, TSHZ3, ZFPM2, WDR87, PLXNB2, GOLGA6L9, SCN5A, NPAP1, DNAH2, HRAS, MTCL2, LAMB2, SIPA1L2, PKD1L1, ARID1B, FRAS1, CNOT12, MICAL2, ADAMTS2, FLT4, CNTNAP3, DMBT1, LILRA1, CMYA5, DIDO1, KRTAP9-6, ACACB, BPTF, DLEC1, ZNF831, CASZ1, TDRD6, SLX4, PSPH, CYP2D6, SPEG, TDRD15, MUC17, NOTCH1, LAMB4, ARID1A, ZNF407, LRRIQ1, MRC1, PTEN, CSMD1, XIRP2, ANK2, KMT2A, ZFHX2, USH2A, SEC16A, VCAN, NBEA, MYO18A, HSPG2, MAP2, BCL9L, TG, DST, FASN, PRDM2, ADAMTSL2, COL11A2, UTP20, CREBBP, COBL, POLRMT, IGFN1, TPTE, ABCA13, PCNX3, BRAF, UMODL1, MN1, BICRA, SRRM2, TRIOBP, HCFC1, DLG5, FBN1, SBF1, ABCA2, WDR90, BRCA2, ANKRD30A, FER1L6, CDH23, PCLO, PKD1, STARD9, CCDC88B, MED12, OBSCN, CPSF1, DOCK4, ZZEF1, ZNF536, PLEC, TSC2, NOTCH2, MUC3A, CSMD2, DCC, LRP1, JMJD1C, GRIN3B, MYH7B, MUC12, EPHB6, PRRC2C, EPHA1, RIMS2, FRRS1L, POLE, JAG2, LPA, LRRK2, TLN2, MUC5AC, CHTF18, CPLANE1, LILRA2, CPAMD8, SPTA1, LRTM3, KALRN, ADAMTS20, MYH15, LRFN2, PRSS1, BIRC6, MUC6, TENM1, LILRB1, MYO3A, GOLGA6L10, RNF17, ADCY5, PXDNL, FLNC, NLRP3, SPEF2, BCL11B, DSP, PCARE, CEP350, CHD5, DISP3, CACNA1E, DNAH14, ARMCX2, PCNT, RECQL4, ADGRB2, PAPPA2, MXRA5, MYOM3, TTC28, MAP3K15, RAI1, TCHH, MICAL3, TUBGCP6, NBPF20, TNS2, TAF1L, MYO7A, SCN3A, ADAMTSL1, FBN3, TNK2, COPG2, CFAP54, TBC1D3B, DNAH1, PRR12, DMXL1, MGAM, OTOF, ALPK3, GLI2, NRXN2, NLRP5, ZBED3, PRKDC, SLC27A3, CHD3, PTPRS, VPS13A, DIP2C, DOCK8, MROH2B, SACK1H, EPG5, IFT140, SLC4A3, NAV2, COL12A1, RYR3, SETD1B, MDC1, PCDH10, DCDC1, MYT1L, KCNQ2, MAP1B, GSTT4, PCSK5, LAMA3, RP1L1, AKAP13, RREB1, CACNA1I, OR8U1, TECTA, LRBA, CCDC187, KIAA1671, FLG2, DNAH11, TNC, PKHD1L1, UNC13C, TTN, APC, GRIN2A, ADGRG4, INF2, CACNA1B, ABCA7, SIRPA, KNDC1, KIAA1549, MED12L, GCN1, NACC2, WDR97
Column: 41586_2024_7205_MOESM5_ESM.xlsx-ED_Fig_1-Unnamed_11

Paper: PMC11111408
